Paper: PMC11830069
Source: Rummagene, which extracts columns of genes from supplementary tables. Genes are given as human symbols even where the study used another organism, and not in the table's order.

Column: 41419_2025_7403_MOESM1_ESM.pdf-9-Target
Genes (7): PPP1R15A, XBP1, GAPDH, TNFSF10, TNFRSF10B, DDIT3, DNAJB9
